Paper: PMC7933708 (part 4 of 5)
Gene lists read by software from the paper's tables and supplementary files (Rummagene). Names were converted to human gene symbols, whatever the organism studied; row order is not kept.

Column: mmc2.xlsx-Rs-target
Caption: in Figure S3. The original data of the 15 ceRNA networks are shown in **Data S1**  Data S1. Original data of the 15 ceRNA networks
Genes (1139): DMD, SP7, TBCB, MYB, CBX1, PRDM1, ARPC5, RAB5C, PFN2, LYPLA2, MTAP, SMAD4, RAB34, CPT1A, ARHGAP29, CACNA2D1, TXNRD1, ARL5B, ERCC8, SELE, VSNL1, HMGA2, FBXO31, POLR2C, SLC30A1, CALCOCO2, UGT2B28, DKK1, MAP1A, POLD2, NOTCH4, FOXO3, CCNF, IGF2BP1, IMPDH1, ABCB9, C1D, ATM, SLC38A5, SLC4A10, RB1, CGN, PTRH1, DDX5, SMAD5, UBE2I, FOS, PISD, LASP1, HDHD2, HOXD10, JMY, WNT1, UBE2F, NCAPG, POM121, FBXW7, DCAF7, RBM8A, TGFB2, MSN, CDC6, PIM1, GPR160, CCN2, COL3A1, EDN1, TACSTD2, RPS6KA5, RAB6A, PDE3A, FAF1, DOCK4, RFT1, PLAU, E2F6, NPNT, ITPR1, HNF4A, PPM1A, CORO1A, FGG, RAVER2, DNAJB1, POU5F1, GLCCI1, MAPK9, TIAM1, DPH1, ERBB3, MARS2, PDGFB, PCDH8, CHUK, RAD51, LAMB3, SUFU, PRKCE, BACE1, CCNJ, VEZF1, ARF4, CCNE2, SPRY1, PGM1, CDK1, BCAT1, HRAS, RPIA, AGO3, MAGEA3, ETS1, CBX7, ARID2, ANAPC1, HSF2, TNFAIP3, SERBP1, RTL1, HPN, PTPRJ, ACVR1B, PTPA, RAD51C, PLEC, PEX13, MYCBP, TMOD3, DUSP1, PDLIM5, SNAP23, BDNF, ULK3, CAPRIN1, KIF22, ALMS1, TET1, MMP2, ROCK2, BTG2, CEBPG, IPO4, RARS1, LRP4, TIA1, UMPS, COL5A3, GADD45A, CSHL1, CCR1, ABCG2, KMT2A, SLC45A3, DLL1, SNAI1, CLIC1, CRHBP, LAMTOR2, FBN1, NAA15, RAB40B, LAMC1, BMP7, FGFRL1, LDOC1, RPS7, HMGN1, HMGA1, BCL7A, TOM1, PPAT, ITGA5, EGR2, MYO6, PRIM1, LAMTOR5, MAP3K8, TGIF1, TMED10, SOCS3, MMP24, HOXA3, CDK5RAP1, DDX3X, NTRK3, TMED3, ATRX, IGF2, RAN, SLC20A1, PIGR, HTR1B, BARD1, IL1B, SEC62, SLC35A4, MAFB, CASP8, CCL1, PHF20, CDCP1, NCOR2, TCF12, NUFIP2, MTX3, JAK2, GTPBP3, YY1, ODC1, ABL1, NEK4, BAMBI, TRIM32, AKAP12, SELENOI, CTNNB1, CPAP, CXCL2, AKAP1, TAF9B, E2F3, XPA, MKNK2, DNAJC19, CDKN1A, NUP93, ADCY6, FUS, RAD23B, AGR2, TRIB3, NEFM, KLF10, DHX57, PPP3CA, DCTPP1, HOMER2, SLC25A13, GEMIN7, RGS2, ADORA2B, SLC35F6, CUL4B, DNMT3A, ISCU, TMC7, PRRG4, PPP5C, MUC1, UGT8, PBRM1, FAM3C, TSPYL1, PODXL, TM6SF1, HYAL3, MAGEA12, CREB1, RAI14, BCL2, GOLPH3L, EDNRA, HMOX1, IFIT5, CRIM1, CNPY4, TBCA, PTPN1, NUMB, MTRR, ID2, MTDH, TGFBR1, ZNF236, CDH1, CCNA1, VEGFA, DICER1, EBP, GPX7, C1QBP, JUNB, TNFSF11, ATAD3B, GPAM, THBS1, CCL4, ELAVL4, AGO4, EPHA2, FARP1, SLC38A1, FOSB, RAB30, KRAS, VAMP2, KIZ, SCAMP3, ZMPSTE24, CFH, RBL1, TPI1, NOB1, SPOUT1, MRPS27, EZR, ABCF2, GAK, MLEC, PKN2, TNFSF9, BAP1, MYRF, ITGB8, PRIMPOL, TFRC, SDCBP, PLOD3, IKBKE, EIF4A2, KHSRP, ZNF384, ANAPC16, RANBP3, SOD1, ABHD10, CIAO1, ANXA1, PDHA2, BRCA2, WDR82, RBL2, ACVR1, STAT3, GSK3B, AGO1, SYNE2, PA2G4, POLE3, MYCN, CHRNB1, LCLAT1, ZEB2, TXN2, BIRC3, CASP7, CCND1, PLCXD2, CREBL2, TOPORS, PTGFRN, NR1I2, CXCR4, NFIA, AKAP8, DERL1, DAXX, LAT2, CADM1, WNT5A, NFAT5, RAB9B, DAG1, LMNB2, SLC1A4, SMARCD2, ATXN7, COL4A2, SLC7A11, GAPDH, APC, TIRAP, SOX2, SP1, TSPAN8, PPP1R7, SPI1, MBNL2, IRAK1, RDH10, CCN1, HOXD8, P2RX7, PRKD2, CDX2, AARSD1, FNDC3B, RIDA, EFNA3, RCN2, LIMCH1, NARS1, B3GALNT1, NT5E, PLXND1, PRPF38A, DHFR, IGF1R, PTCD3, CKAP4, PLAUR, ANKRD46, MEIS1, RET, ZIC3, GYS1, RHOC, RDX, PPP3R1, IGF2R, CD164, RHEB, FGF7, NF2, PARP8, ARNT, ACTA2, CDK4, CARD8, SLC12A2, NUCLEOLIN, NOVA1, RASA1, HOXC8, CYP1A1, MYC, FGFR3, SERTAD2, GRM7, CARHSP1, CDK10, ONECUT2, ELAVL1, ZNF652, IFRD2, TAF4B, CDC14B, ODR4, IDH1, PWWP2A, AHR, INPPL1, NUCB1, TWF1, KLF5, SPRED1, DNAJC27, CLU, HRH1, FBN2, SIGMAR1, MECP2, VCAM1, TM9SF3, BAK1, ADGRG1, CDKN1B, CPEB4, AFF1, NAMPT, IL1A, PDGFRA, VAMP3, CLASP2, NID1, TRIP13, SOCS1, ADSS2, H4C1, PAFAH1B2, CUL5, H3-3B, AGTR1, SH3BP4, CD40, IL1R1, ERBB2, MYO1E, SEMA4D, FOXO1, CCND2, HSP90B1, RBM19, AXIN2, CRK, COIL, WDR44, MTLN, CHD1, GATA6, RRP8, ARPC5L, MDH2, ZNF763, DACT3, SLC39A10, CNN3, PTPN12, BNIP2, KCNS3, GEMIN4, TNFRSF10A, PKD2, TLR4, KAT2B, NIT1, AURKA, PCBP1, LPL, CDKN1C, HTR3E, SIX1, PHB1, HOXA9, FAR1, POLD1, FRG1, PPARG, CDK2AP1, COL4A1, HIPK3, LIN28B, ERMP1, DLX5, IFI27, MMP23B, STK3, SYPL1, PERP, TICAM1, KRT80, GALNT1, COL1A2, NXN, IL32, IFNGR1, NEDD4, PRMT5, SERPINE1, ADAMTS1, E2F5, CD276, GLI1, WFS1, FGB, MLLT11, CBLN2, USO1, ZNF175, PEA15, NKRF, SLC25A22, NCOA2, HPF1, TNC, CIAO2A, SEC11C, NRAS, SKI, CASR, DSP, SMAD2, WDR6, GDE1, S100A9, LRRC8C, IRS2, CARD19, CASP9, CHAF1A, KDM1A, PPARA, MET, FMOD, TUBB3, TP53, ITCH, FADS2, PDCD6IP, HNRNPDL, PPIF, DPP7, SLC16A10, ETV6, WEE1, DUSP23, CEBPB, ARID4B, CLINT1, ITGA11, ANLN, NLK, ZFPM2, CSF1, CTNNBIP1, GFM1, FOXP1, CNOT9, RACGAP1, RHOA, CCDC197, PPM1D, MPDU1, OMA1, BACH1, GATA4, ATP5F1B, GRIA1, EZH2, AP1S1, MYORG, TRAF6, KIF2A, DET1, ZNF622, POM121C, KLK10, WIPF1, MMS22L, GTF2I, SEC24A, RUNX2, ATP10D, SRPRA, PIK3R2, SLC11A2, DNAJB11, MYLIP, PTPRN2, PRKCI, TCF4, DLG5, TNFAIP2, CHORDC1, EHD1, CAPZA1, MYO10, HELLS, S100B, LACTB, PXDN, MMP15, GFPT1, KCNMA1, EID1, ARIH2, ATP6V0A1, RP2, MMP1, MRPL20, ARL15, SACM1L, UTP15, CCND3, SFRP2, HARS1, PROX1, MCL1, TMT1A, FGA, PYM1, EMP1, KLK6, AP2M1, IKBKB, TCEAL1, ING4, ST14, HECTD1, CDH2, MED16, PPP2R2A, PRKAR2A, SLC38A2, NIPAL2, TDG, GDAP1, MAPK1, FMNL2, HOXA11, GPD1, CPEB3, ACTN1, ATF6, E2F1, PPL, STRN, PABPC1, HES1, MATR3, SMO, GORASP2, PSMD2, CDC25A, NOTCH2, CLOCK, MTA2, PLAT, HSDL1, RAB2A, RAB1B, ICOS, SERPINB5, DAB2IP, PGRMC1, MMP13, B3GALT4, ZBTB18, IL1RN, ADAM12, SNAP29, HOXC13, UHRF1, TUG1, KREMEN2, USP1, TXNDC12, EED, CCNE1, PPP2R5C, TOMM34, FN1, MPZL1, TRIM71, NXT2, GNL3L, MAP2K1, SAMD10, LY6K, CTSL, LDAH, CNOT8, LATS2, PNN, SEH1L, ABCC4, SPCS3, DTL, CD44, IRS1, GALT, ARFIP1, BBC3, MITF, SNX1, SLC7A1, PTEN, QSOX2, SPARC, TRABD, MAP3K12, CDIPT, PRPF40A, TCL1A, SMAD1, MEOX2, LIN28A, ACVR1C, NFKB1, TGFB3, MAP3K1, IKBIP, C20orf204, PLK2, ARHGDIA, CCNA2, CHEK1, GOLGA5, NR2E1, USF2, M6PR, PNP, G3BP2, MYT1, HOXA10, EIF3J, FAS, MMP16, SYCP1, ATP6V1C1, NAA40, APAF1, EGR3, CPSF1, VPS39, IL24, ERCC3, PIAS1, CCKBR, ATG9A, SLC25A1, KBTBD2, CD40LG, CHPF2, CPEB2, BIRC6, KLF13, BMF, CASC3, ARHGAP32, DDIT4, AMIGO2, GPR137B, MAPRE2, KIDINS220, SMC1A, ATP2A2, EIF4E, DDOST, SETD4, GNA13, TMCO1, CUX1, MRPS24, IBSP, C5orf15, IL1RAP, MED6, JARID2, CSRNP3, ARL10, ADPGK, NKIRAS2, MAOA, RUNX3, HSDL2, MAGEA6, CBX5, ZNF559, SRPRB, BMI1, DDAH1, RPL29, JADE1, ESR2, CASP3, PLAGL2, HOXA1, RAF1, MGME1, RAB23, ETS2, AKAP9, CDK6, MMS19, ZNFX1, LAMTOR3, SMCHD1, ITGA2, CHMP2A, MEF2C, RERE, HSPA1B, BECN1, ADIPOR2, CBFB, HLA-G, GPD2, PMS1, TNFRSF10B, SLC7A6, TIMP3, DNMT3B, UBE2S, PAK1, PHC2, TMEM59, NR3C1, MTNAP1, FSCN1, ELMOD2, EYA4, RASD1, ENTPD3, DUSP12, ABCC3, ALCAM, ALG3, SKAP2, CDCA7, SLC4A7, SRGAP1, LRRFIP1, ZNRD2, MEF2D, HERC6, BCL2L2, CDKN2A, PTPRK, GLUL, ESR1, UBE4A, E2F2, PSAT1, MAFG, KRT7, DCBLD2, EIF4A1, DPY19L1, TGFBR2, RAB28, PANX1, RHOB, RHOG, CES1, HOXB8, RGS3, HTR2C, MRM1, RNASEL, ITGA9, JAK1, FLI1, HARS2, CRKL, UGP2, HBEGF, P4HB, BRPF3, ENOSF1, PSMG1, MPRIP, VPS45, ERBB4, HDAC4, MRE11, RRP1B, SHOC2, WASF3, DNMT1, SNAI2, FZD7, PTGS2, EIF6, KIF20B, EFNA1, JAG1, DND1, FURIN, TLE4, CAMTA1, TSPAN3, DIABLO, DIPK1A, KIT, MYOC, MAGEA2, TRIM63, MEIS2, POU4F2, CTBP1, EGFR, EP300, CTLA4, CA12, KPNA3, BRCA1, ACP2, TNFRSF6B, RHOT1, KRT5, PLAG1, P4HA2, ELK3, TGFB1, RFX1, STX7, YIF1B, SLC16A3, GRPEL2, EGR1, MAN1A1, SOX5, TP53INP1, TAFA1, STAT5A, AURKB, DFFA, CYP51A1, OSGEPL1, PDCD6, COL15A1, VOPP1, DPYSL3, TFG, BNIP3, CEP72, HIVEP2, TRAM1, CDC42, VMA22, SOX4, IFRD1, NF1, PIPOX, GPD1L, NCAPG2, TUSC2, RAD52, RELN, TJP1, RRM1, COL1A1, NCOA3, TMEM87A, PLK1, NAA25, WDFY1, ID1, IRF4, INPP5D, PHKB, BET1, KCNN4, NT5C3A, CASP6, TNRC6A, NT5DC1, TIMM8A, GALNT7, ZAP70, NPR3, BTRC, SPDEF, CYLD, RRM2, YES1, GOLGB1, PDCD4, CUL2, NUDT19, CEP63, ZNF302, SERP1, JAZF1, ABCA8, CUL3, CSNK1D, MUC17, YAP1, REST, RCAN1, CEBPA, FZD3, SLC35A1, ZEB1, EIF4EBP1, CDK8, BRD3, SFPQ, HOXA5, FABP4, TAB2, MSH6, BMPR2, PTPN13, SQSTM1, THRB, SP3, WT1, KLF4, PRKG1, LRP1, CXCL12, HNRNPD, CLDN1, DOCK7, TSPYL2, PEX11B, RUNX1, MID1IP1, SERPINE2, MAT2A, CCL5, WNK1, PICALM, MBNL1, IL6R, RABGAP1, TMED2, UGDH, MAP3K7, RAC1, TRMT1, XBP1, RAB27B, NOTCH1, C1orf56, EDEM3, TMEM41B, TP63, UHRF2, SPPL3, AMMECR1, PDE2A, BCL2L11, ABCC1, LOXL2, MAP3K9, GTF2H1, GZF1, RTN4, HOXA7, CCNT2, SPTLC1, ITGB3, ARID3A, FEN1, HIF1A, GGCT, SESN1, PURA, SCAMP1, SOCS2, RAB21, NPAT, PKMYT1, PDGFRB, UVRAG, SLC35B3, ICAM1, SPRYD4, MSH2, MOSPD2, NACC1, THEM4, AP2A1, PIK3R1, SNCA, PEDS1, ASXL2, LTN1, UBQLN1, TPPP3, SERINC3, HNRNPK, ATXN1, PRAF2, F2

Column: mmc2.xlsx-STK-target
Caption: in Figure S3. The original data of the 15 ceRNA networks are shown in **Data S1**  Data S1. Original data of the 15 ceRNA networks
Genes (1221): JMY, C1D, TFG, PRKAR2A, TCF12, SERPINE1, CCNE1, POU4F2, ODR4, MSH2, CEBPA, DLL1, CRK, CHIC2, MAP3K2, RAD51C, SYNE2, BACE1, CEBPG, MARS2, PRRG4, COL1A2, RASGRP1, GAPDH, SELENOI, TAF4B, RELN, SEL1L, RASD1, ZNF652, MEOX2, PFN2, SOCS3, BAK1, AGO3, RPS7, C1orf56, CDC34, ANKFY1, CDKN3, CASP7, GNA13, TMEM41B, RUNX2, ATXN1, MMP1, SRSF2, CASP3, PLAGL2, FBN2, SFPQ, DNAJB4, FABP4, LAMC1, BIRC2, DOCK7, PIM1, DDX5, NKIRAS2, SPI1, KCNN4, NTRK3, MEIS1, GSK3B, PPL, TP63, TPI1, DENND6A, RET, ARNT, RCOR1, GPR160, MYT1, CES1, RHOC, CACNA2D1, TRIM32, CCNA1, PKD2, MYC, LACTB, SPATS2L, SMO, CHUK, PLEC, MLLT11, INSM1, MAP1A, NCEH1, VDR, MED1, PDCD4, TWF1, ADCY6, IFIT5, HMGN1, EIF4A1, LMNB2, CARD8, ANAPC16, CD46, STRADB, CD276, RAD51, BRPF3, ATP6V1C1, HOXA9, PPP2R5C, NAPG, CCL1, DACT3, HOXA1, INPP5D, DKK1, DET1, CHMP2A, FGF2, PLAUR, ERLIN2, FZD3, IBSP, KLF10, MLLT1, MYORG, ZNF302, MSI2, THBS1, ENTPD3, SLC7A6, HIPK3, NPTX1, MDGA1, PRMT5, ZBTB18, GRIA2, ZEB2, ABCC3, PDGFRA, HES1, CLIC1, HOXB8, NCAPG, PRKCE, TGFBR1, GALNT7, AKT1, ELMOD2, BNIP2, CDK8, HIF1A, HECTD1, KMT2A, STK3, EHD2, GPAM, VAMP3, MAGEA12, NFE2L1, FURIN, JAK2, YAP1, SMAD2, ATP2A2, PLK2, HAS2, STAT3, E2F5, DHX57, UHRF1, FOXO3, ST14, ERBB3, CKAP4, RAB6A, KDM1A, AXIN2, CDC25C, YY1, PTPRJ, KIZ, BDNF, ALG3, MIB1, BIRC3, CDKN1C, PHF20, CNN3, SPRY1, FGFRL1, AKAP8, CHD9, PPP5C, PIAS1, TNFSF11, SPDEF, E2F2, RDH10, UBE2Q1, TUSC2, PDCD6, TGFBI, DIPK1A, MYOC, LAMTOR5, KBTBD2, GADD45A, VCAM1, RRP36, MTLN, WASF3, UBE2I, CREBL2, CTNNB1, ZNF384, TRIB3, COIL, RXRB, ELAVL4, PPP2R2A, TP53I11, UMPS, SOD2, KIF22, ABHD10, PPARA, ARHGAP29, ETS2, FEN1, PXDN, LIF, WDR44, GPD1L, PTAR1, RAB9B, CPEB3, UBE2V1, KRT5, CDH2, SLC35B3, SIAH1, MYO6, RAB40B, RAB2A, CLASP2, TMEM109, PTPN13, UCP2, DNAJB1, MTAP, CHORDC1, ROCK1, DLG5, MAP3K12, KLC1, PDLIM5, CDK6, ZNF236, WNT1, UGT8, PHB1, SKI, HARS2, CDIPT, BCL7A, TLR2, E2F3, RERE, CCND3, PANX1, SHOC2, TP53, ERC1, NIPBL, HPN, RBM4, DCTPP1, TCF4, VPS39, NOB1, FAM3C, SPRY2, BRD3, ABCF2, CASP6, SLC7A1, FOSB, B3GALNT1, GTF2I, BASP1, ACVR2A, FNDC3B, GATA6, MITF, PWWP2A, CCNT2, MDM4, NOTCH4, RRM2, UTP15, GALNT1, BARD1, ACTG1, TIRAP, GLUL, PODXL, BTRC, STRN, ITGA11, BMF, ODC1, SOX5, SFRP2, ADAM12, ISYNA1, DICER1, PKN2, ICAM1, FNDC3A, CDC25A, WFS1, EID1, GALT, LRP1, HIPK2, RAB34, CDCA7, TMED10, MOSPD2, VAMP2, CCDC197, TNFRSF6B, HMOX1, ID1, ABL1, CNOT9, EP300, CHAF1A, SLC35A1, EDEM1, HBEGF, NCAM1, PHC2, JUN, BMPR1B, ARPC5, CDKN1A, SNX1, NR4A2, ADIPOR2, ZFPM2, CPSF1, PPP3CA, SDCBP, TIMP3, NUDT19, MAOA, CDCP1, GNAI2, SLC38A1, ZNRD2, ICOS, NARS1, ATG3, ELAVL1, SLC1A4, EIF4E, PDCD6IP, TGIF2, TPM3, CASP8, ATAD3B, DAB2IP, DNMT3B, FBXW7, CDK2AP1, ERMP1, MAP7D1, IFRD1, PPM1A, SCAMP3, ATP10D, CORO1A, CREB1, SYCP1, SERPINE2, KPNA3, RARS1, DUSP1, HERC6, CDC14B, HYAL3, LAMB3, CYP24A1, EED, SOCS1, VSNL1, BAP1, RDX, RP2, MYRF, ARF4, MAP3K8, CXCL2, CXCL12, PTK2, TNFAIP3, DUSP23, CCNL1, ARHGEF3, SGK3, CUL4B, MDH2, SLC15A1, APC, PMS1, RCAN1, TAB2, PLOD3, GFPT1, PAPOLA, MSH6, CTBP1, SOX9, GEMIN7, STMN1, MTRR, SACM1L, SERINC3, SKAP2, TXNRD1, CD164, NRAS, PPARG, SMARCD2, MAP3K10, ABCA1, FGFR3, P2RX7, HNRNPK, EGFR, MRM1, H4C1, ACVR1B, MTNAP1, DAG1, SEC11C, POLD1, TICAM1, AKAP9, CDC6, NOTCH2, HELLS, HRH1, NPC1, GTPBP3, RFX1, UHRF2, TNFRSF10A, WIPF1, SLC25A32, TP53BP2, SH3BP4, DFFA, PLAG1, ATAT1, UBE2S, SNAI1, DCBLD2, UBE2J1, SERPINB5, GDAP1, MYLIP, RGS2, PLAT, ACP2, MAGEA6, CAPZA1, DNMT1, TNFAIP2, VTI1B, MAP2K1, GPD2, MBNL1, DPY19L1, MMP15, PYM1, ASXL2, MAPK14, HTR2C, BMP7, POM121, CDKN1B, CAMTA1, KLF13, ARL5B, CDK2, ITGA5, SEMA4D, PTPRN2, PLCXD2, SIX1, GGCT, MEF2C, CCNA2, AP1S1, TET1, GTF2H1, CHPF2, BCL6, IFRD2, BIRC6, NXN, SERBP1, AARSD1, FAR1, HOXA10, DSG2, SLC11A2, TIMM8A, RUNX3, FGA, IL11, TPPP3, NEFM, CCN2, PIK3R4, TGFBR3, EIF2S1, IL1RN, DLX5, HOXA3, EZH2, GRN, RAC1, WNT3A, JAZF1, PHKB, USP1, HTR3E, IDH1, ZNF559, HOXA11, ADPGK, COL5A3, SMAD5, P4HB, KIT, HSP90B1, YES1, CTLA4, THEM4, LASP1, TMOD3, DEMA1, NFIA, SMAD1, HARS1, LOXL2, SOCS2, DMD, NAA15, GRPEL2, PARP8, CYP51A1, MAGEA2, ACTN1, GAK, CDKAL1, PPP3R1, NFIB, STX7, NAA40, COMMD9, FXR2, MMP2, CPEB4, RFT1, SLC16A3, PRDM1, SP7, SPRED1, SRSF10, CD40LG, MAPK9, RAD23B, GFM1, FBXW11, SMAD4, UBQLN1, SEC62, JAG1, FZD1, POU2F2, MCL1, ESR1, IGF2R, USO1, CDC42, ARID1A, DNAJC27, CDK5RAP1, FAS, ZNF208, IRAK1, COL4A2, GPD1, PRKG1, TOMM34, ADORA2B, CBX7, TACSTD2, RIDA, KREMEN2, ZMPSTE24, TNFSF9, SLC39A10, PTPRO, RB1, FN1, NEK4, RBM19, PSMD2, AMMECR1, ATP2B1, DAXX, ELK1, NCOR2, ATF6B, NT5DC1, RPP38, CRKL, AFF1, TUBB3, PRIMPOL, SLC7A5, SLC20A1, YIF1B, CHEK1, MRPS24, SNAI2, GPX7, LAT2, SNAP23, DCAF7, EGR2, BCL2L2, PTGFRN, STAT5A, REST, RAD52, PAFAH1B2, CSNK1D, IRF4, TRMT1, PRKD2, BNIP3, ZNFX1, IRAK2, EBP, G3BP2, PISD, CALCOCO2, SERTAD2, ISCU, PERP, IGF2BP2, MATR3, ADAMTS9, ROBO2, ACTR1A, LPL, GOLPH3L, ERCC8, CDC14A, ECHDC1, CBFB, SLC25A22, NIPAL2, FOS, RAB1B, COL3A1, CXCR4, MAGEA3, TMC7, HDHD2, ARL15, PDGFRB, KCNMA1, PLK1, MAT2A, PABPC1, MSH3, RTN4, TYMS, PCBP1, RANBP3, MAPK1, MLEC, ARFIP1, CA12, LAMTOR3, IFI27, C20orf204, KLF5, SOX4, FOXP1, CASR, MED16, ID2, IGF2, PDGFA, PRPF38A, SPCS3, KAT2B, ARFIP2, CGN, AURKB, BCL2, SP4, SAMD10, HSDL2, SP3, ARID3A, PHLDB2, CUL5, NR3C1, ABCC1, CNOT4, NPR3, ZAP70, PIK3R1, MAFG, MBNL2, TXN2, ABCC4, CDK4, CDK10, DSP, FOXO1, PGM1, RRP8, MYO10, PPAT, SP1, EIF4EBP1, CDX2, AHR, SNCA, MSN, POGLUT3, NCOA2, TM9SF3, EHD1, ZFP36L1, IMPDH1, UGDH, SCYL1, PEA15, CDCA4, RGS3, SLC25A13, EIF3J, HMGA1, AGR2, BCL2L11, BGLAP, TMEM184B, ITGB3, KLK6, RAB22A, FMNL2, DMTF1, RRP1B, MUC17, PKMYT1, IL1A, SYPL1, DNAJC19, ACTA2, YY1AP1, SEH1L, ANKRD46, ZNF622, G3BP1, CSF1, PTX3, VPS45, AURKA, PRRC2A, PDE2A, PDHA2, ROCK2, DHX40, SELE, PTRH1, LYPLA2, TCL1A, ABCB9, PDGFB, PNP, IGF1R, NOVA1, NAA25, IL24, CEMIP2, MAN1A1, SPARC, HNRNPDL, DIO3, EDNRA, GOLGA5, MRPS27, ATP5F1B, SIRT1, CPAP, TOM1, SOCS4, HOXA7, IFNGR1, SOX2, FRG1, SLC7A11, TAC1, TP53INP1, SQSTM1, KRAS, HOXB7, MMS19, SERP1, EYA4, ALMS1, SCAMP1, HSD17B12, CD44, CASC3, MMP24, MRPL20, SRPRB, DTL, SPRYD4, MMP16, MRE11, CSRNP3, LRP4, AKAP1, NOTCH1, SLC30A1, ALCAM, DDIT4, SETD4, TDG, CCND2, JARID2, RAF1, CRIM1, CCND1, FADD, CSHL1, HPF1, SNAP29, NPNT, ATP6V1F, EGR3, SLC45A3, TSPYL2, DUSP12, COL4A1, GRM7, JUND, MMP23B, TRIP13, DPYSL3, FUS, LCLAT1, RCN2, TAF9B, RARG, EIF6, ACVR1C, TOPORS, TNFRSF10B, TRABD, OTULINL, IL1R1, PRIM1, NT5E, DLC1, PTCD3, CHD1, PDK1, POM121C, QSOX2, ANAPC1, AKAP12, WDR6, CXCL8, SMC1A, TOB2, CCR1, SSR1, PLAU, H3-3B, NKRF, NFKB1, EIF4A2, XPA, PA2G4, GEMIN4, TSPAN8, CEP72, CCKBR, NF2, CASP9, EMP1, RBL2, HOXA5, IGF2BP1, MYCN, SRPRA, E2F1, AGO1, CDK1, NR2E1, MAP3K9, PTEN, CPNE8, ATG9A, AGO4, WEE1, DIABLO, CAPG, C1QBP, SUFU, FOXP3, SMCHD1, F2, MGME1, CFL2, NID1, TMED3, MTX3, MED6, EDEM3, CIAO2A, RASA1, WT1, MEIS2, NUP93, DPH1, RACGAP1, LAMTOR2, GDE1, AP1S2, ETV6, PAK1, NLK, SLC25A24, UBE4A, ATP11C, ERBB2, ETS1, HNRNPD, KLK10, ZEB1, TMEM59, LIN28A, TUG1, VMA22, ANLN, DZIP1, FGB, IL6R, CCL4, MMS22L, ITGA2, GYS1, FADS2, CCNF, TIAM1, DERL1, MYB, PDE3A, MAFB, FGG, DHFR, BMPR2, WNK1, FZD7, RAVER2, APAF1, S100B, ARID4B, DNMT3A, CLDN1, GNL3L, RUNX1, DOCK5, VEZF1, ACVR1, LUZP1, CPNE6, UGP2, TMT1A, MAP3K7, E2F6, ARPC5L, ADSS2, CCNE2, RABGAP1, HMGA2, CLINT1, LRRFIP1, ITGB1, SLC12A2, RAB30, POLR2C, UGT2B28, MET, RHEB, MKNK2, TLR4, EPHA2, RAB21, TGFB3, DDX3X, TSC22D3, SLC25A1, FBXO31, KIF2A, PSMG1, THRB, TTC9C, OSGEPL1, CAPRIN1, BRCA1, ARL2, RHOG, TGFB1, VEGFA, IPO4, ARHGDIA, CDH1, PCDH8, TPM2, TNC, HTR1B, RING1, MECP2, NEDD4, TFRC, ELK3, SLC25A40, HLA-G, HOXD10, MRPS33, TERT, SGPL1, LDAH, HSPA1A, CCNJ, TPM1, RTL1, PTPN12, TSPYL1, SPTLC1, NFAT5, CIAO1, TCEAL1, TJP1, GRIA1, DND1, IL32, EZR, SUZ12, RPL29, KIF23, PSME3, GATA4, PEDS1, CBX5, MEF2D, SLC35F6, HSDL1, PRPF40A, TMED7, CCL5, LIN28B, SPOUT1, SESN1, SLC38A5, EFNA1, BECN1, HOXC13, HSPA1B, RBL1, RAB5C, TNPO1, PPM1D, CRHBP, PPIF, MID1IP1, CPT1A, NUCLEOLIN, NCAPG2, DOCK4, RAB28, RPIA, PDE12, BMI1, CXCL3, IRS1, ZNF763, EFNA3, MTA2, PEX13, CEBPB, MPDU1, PROX1, ULK3, MLH1, BBC3, RNASEL, GZF1, COL1A1, GLI1, RHOA, CLOCK, POLE3, ING4, RHOT1, CFH, PNN, NT5C3A, POLE4, PBRM1, WDFY1, LATS2, ADGRG1, IL1B, NCOA3, KHSRP, TMEM43, CARD19, TMEM87A, SIGMAR1, ZNF175, POLD2, UBE2F, CDK5RAP3, TGFBR2, ZBTB10, IER3, JUNB, GORASP2, M6PR, ERBB4, ITGB8, SLC16A10, TIA1, TBCA, CBX1, PTGS2, BTG2, TXNDC12, CARHSP1, ONECUT2, NF1, FMOD, TRIM71, CEP63, AP2M1, ITCH, CDKN2A, PTP4A3, IL6, JAK1, CORO2B, MYO1E, CPEB2, PPP1R7, ARIH2, GLCCI1, S100A9, MYCBP, HNF4A, KLF4, DAP, RECK, SEC24A, ATP6V0A1, SRGAP1, RNF144A, CYP1A1, FARP1, TWF2, HACE1, HRAS, PELI1, PSAT1, BCL2L1, PTPN1, UBAP1, ESR2, NXT2, CYLD, IL10, HDAC4, DDAH1, ATM, MXI1, TGFB2, MMP13, LIMCH1, RHOB, KRT7, TGIF1, CADM1, OMA1, TSPAN3, PIPOX, ANXA1

Column: mmc2.xlsx-T1-target
Caption: in Figure S3. The original data of the 15 ceRNA networks are shown in **Data S1**  Data S1. Original data of the 15 ceRNA networks
Genes (1052): CDCA4, KIF20B, CLDN1, EIF6, DIPK2A, MAGEA2, ZNRD2, RPS6KA5, MAGEA12, FGB, CIAO2A, TSPAN3, MPZL1, SERBP1, TIA1, IL1RAP, HOXC8, NFIA, IGF2BP1, GZF1, TICAM1, LRRC8C, BASP1, CTSL, PHC2, CPEB2, RAI14, DTL, PTGS2, CCNL1, CHPF2, MYCN, SP1, TRAM1, SPOUT1, TMED2, RRP36, DPYSL3, SLC45A3, DHFR, SLC39A10, PDGFRB, E2F3, EIF4EBP1, TP53INP1, PEDS1, MAD2L1, YAP1, FRG1, DSG2, APAF1, SMAD4, MRPL20, MAFG, WDR44, JAK2, HTR2C, PARP8, SPPL3, PSAT1, BTRC, PTPN13, DNAJB1, LPL, NR2E1, PBRM1, IL1R1, SRPRA, DIO3, HDHD2, CCL5, CRK, TSPYL1, CHORDC1, PEX11B, ARHGAP29, PAK1, ID3, KIF22, M6PR, TPI1, RHOC, BACE1, SLC4A7, MOSPD2, IGFBP3, HMGB1, PRKD2, EIF3J, FADS2, CLINT1, ITGB3, PTPA, PLAGL2, ETS2, ALMS1, BMPR1B, NUCLEOLIN, SLC11A2, SERTAD2, WASF3, MUC17, IRAK1, OMA1, KCNMA1, TGFB1, FUS, BECN1, HDAC4, CCNT2, DNAJB4, TPPP3, EZH2, ELAVL4, GAK, PPP5C, TOMM34, EIF4A2, PLAT, HSF2, ATP6V1C1, P2RX7, PFN2, CDKN1C, ATXN7, PRIMPOL, CD40, CFH, RFT1, PHF20, JAZF1, NEDD4, FAS, SYCP1, GRIA1, E2F5, SETD4, KBTBD2, NPNT, EZR, CEBPG, RABGAP1, DCBLD2, SYPL1, ROCK2, TNC, ZNF384, PTAR1, AP2M1, UBE4A, ATF6, SNAP29, KIF23, RAB23, ROCK1, BET1, ATP6V0A1, SNCA, ID2, BCL2, E2F1, IRF4, DDX5, MAPK1, PRIM1, ICOS, TRABD, CCND3, STRN, B3GALT4, RAC1, E2F2, KCNN4, PDCD6, SKI, CDC42, NT5C3A, RAD23B, SFPQ, ETS1, RNF144A, EPHA2, MAGEA3, MEIS2, CCNE1, FOXO3, RFX1, MYLIP, HSDL2, TDG, PPARA, CSF1, IGF1R, AURKB, BRPF3, SNX1, GATA6, FLI1, IKBKE, TLR2, MERTK, RIDA, PDE12, GADD45A, TSC22D3, TRMT1, CYLD, RPP38, ADCY6, JADE1, CALCOCO2, GLI1, FGFR3, IFNGR1, SH3BP4, DNAJC27, SPTLC1, NF1, RPIA, C1D, CUL5, MAGEA6, BGLAP, RANBP3, IFRD1, KLF4, TRAF6, ODR4, TAB2, WFS1, FSCN1, TP63, TWF2, SOX4, COL4A1, RUNX1, CCND2, VPS45, HIPK3, DUSP1, PSMG1, PTK2, PPP2R5C, WIPF1, CHAF1A, CPAP, PDK1, LIN28B, CDX2, NKIRAS2, DUSP12, TMEM87A, MTX3, MCL1, NFE2L1, AKT1, ZNF302, MPRIP, CREBL2, MMP15, MSH2, ZBTB18, DAP, NKRF, ATP2B1, WT1, KMT2A, MAPRE2, CXCL2, RDX, PROX1, HNRNPM, NR3C1, LIN28A, DENND6A, TNFRSF6B, TIMP3, MAOA, AFF1, CDK6, CGN, DKK1, PPIF, BCL6, PPP3R1, BCL2L11, ZFP36L1, ESR1, RHOT1, LRP4, PIK3R1, SOCS2, CNOT9, TRIM32, TOPORS, GRIA2, MAPK9, STRADB, CARD8, BCL2L2, HMOX1, MYB, CBFB, HOXB8, SELE, SLC16A3, CARHSP1, JMY, CCNE2, RET, EHD1, MAPK14, LMNB2, LAMTOR2, CCNJ, SPI1, PDE3A, IL32, TCL1A, ARHGAP32, NOVA1, PSMD2, MTA2, CFL2, PLK1, PRPF40A, MRPS33, DDIT4, SOCS3, GALNT1, MLLT1, DLG5, HNRNPDL, GTF2I, LAMTOR3, SQSTM1, CHUK, TMED3, DNMT1, CKAP4, MAP3K7, CPT1A, NFKB1, RING1, CAPRIN1, PANX1, SEL1L, RAN, TOB2, IRS1, TGFBR2, FAR1, VSNL1, CHRNB1, DHX57, ANPEP, PERP, RAB40B, DCX, NAA25, SPARC, CDK8, FOSB, MTLN, RP2, MECP2, SLC30A1, KRAS, TMCO1, NEK4, ARL5B, GSK3B, HOMER2, LCLAT1, CEP63, KIF2A, SOX9, ATRX, APC, KRT5, ANAPC16, ADPGK, FGFRL1, REST, TMOD3, NCOA2, VDR, NUFIP2, ECHDC1, FBXO31, C1QBP, RPS7, CDK5RAP1, TET1, CCDC197, COL4A2, TUBB3, SNAP23, MAFB, AMIGO2, ARNT, MRPS27, RBM4, MLLT11, CHD9, MMP13, STAT3, COMMD9, MAP3K8, AARSD1, TGFBI, BACH1, THRB, HIPK2, JUN, MID1IP1, BRCA1, LAMC1, EGR2, PKD2, NIPBL, ARPC5L, MEIS1, RRP8, PMS1, WDFY1, HERC6, SERPINE1, CEBPB, SNX15, RAD51, ITGA5, PCDHB10, MYO1E, ABL1, POM121, AGTR1, PDHA2, TGFBR1, FBXW7, UHRF1, COL5A3, TBCB, CDKN1A, ANLN, PPP1R7, PAFAH1B2, SLC25A40, HIVEP2, TPM2, CUX1, PTPRN2, TNPO1, ERBB4, ZNF559, MYOC, RTN4, NOB1, FEN1, LDAH, ATXN1, SMCHD1, MBNL1, UBE2Q1, H3-3B, MMP2, FZD1, RAB28, NTRK3, JAK1, COL1A1, PRKCI, PPP3CA, GPX7, HOXA9, RASD1, CACNA2D1, HOXA10, ZNFX1, SIRT1, ARHGDIA, ACTG1, NR4A2, PLAG1, AURKA, CPEB4, MDM4, PPP2R2A, TPM3, NACC1, MYO10, LRP1, TCEAL1, INPPL1, PDGFB, MITF, UBE2J1, IL6, WNT3A, FARP1, CD40LG, ULK3, CHEK1, CXCL12, FXR2, BNIP3, CLOCK, FABP4, RAB5C, MEF2D, CCNA1, PLK2, TM9SF3, CORO1A, ERBB2, ADORA2B, IL1A, SEMA4D, HARS1, ONECUT2, KCNS3, RHOG, LY6K, TRIM71, VAMP3, EDN1, KPNA3, ERMP1, MEOX2, CSRNP3, MARS2, ATM, SAMD10, EIF4A1, S100A9, SIX1, MAP3K12, CAPZA1, PYM1, ARHGEF3, HRH1, MBNL2, MAP7D1, WDR6, PABPC1, CDK2AP1, AMMECR1, MSH3, UBAP1, DNMT3A, CREB1, KRT7, RAD51C, ENOSF1, VEGFA, UBE2S, PDGFRA, NID1, ABCA1, MIS12, TSPAN8, BAP1, EDEM3, ELAVL1, CDC25A, JUND, EBP, CDC14A, RRP1B, SNAI1, TIAM1, ARF4, PRRC2A, LIMCH1, NRAS, AKAP1, RBMS1, LTN1, GGCT, BCL7A, ACVR1B, DIABLO, SPCS3, TAF9B, NAPG, MMS22L, RBM8A, GPAM, PTEN, RGS3, DACT3, FGG, ABCF2, ATG3, KAT2B, ARPC5, UBQLN1, SP4, YY1AP1, UTP15, GOLPH3L, IL6R, PIPOX, KREMEN2, DND1, UMPS, TNFAIP3, TWF1, COL15A1, ICAM1, GPR160, TUSC2, CTBP1, CASP6, ABHD10, NARS1, CCL1, ARID4B, CHD1, MED1, SLC16A10, PTPRO, PGRMC1, RBM19, MMS19, CDKN3, PDGFA, TXNDC12, ADAM12, MDH2, GTPBP3, SMAD2, SUFU, LIF, SEH1L, SNAI2, SPDEF, MTDH, PPM1D, ZMPSTE24, PTPN1, HNRNPK, GNAI2, FOS, AP1S1, B3GALNT1, SIAH1, HOXA3, ARFIP1, CXCR4, EED, PIAS1, DCTPP1, CEBPA, ABCC1, WEE1, IFI27, RAB27B, PRDM1, RHOA, SLC12A4, CCN2, WNT1, P4HB, MYT1, ABCC4, NF2, PRPF38A, BRD3, BMI1, ABCA8, IL11, NAA15, MED6, MAP2K1, BMPR2, RCAN1, RUNX3, GLCCI1, DDX3X, RACGAP1, RB1, PHB1, CCND1, DNMT3B, PKN2, SP3, ELK3, CDCA7, VAMP2, USP1, TFG, KIZ, SLC38A1, DOCK4, ERCC8, CDH2, MAT2A, ZEB1, CDK1, SLC7A11, CADM1, SEC23A, CDC6, SFRP2, YY1, IL1B, HACE1, SESN1, GNL3L, CPSF1, SLC7A1, PTPRJ, UBE2I, LYPLA2, UCP2, TGIF2, RELN, SOCS1, EHD2, TAF4B, RAB6A, HOXC13, IL10, KHSRP, KIDINS220, FNDC3A, TUG1, SOD2, CNPY4, CYP24A1, TBCA, MMP24, ELK1, RHOB, BTG2, GPR137B, RRM2, TOM1, TJP1, PXDN, PLCXD2, HTR1B, ABCB9, CBX7, NPTX1, BMP7, COL3A1, PLXND1, NAMPT, IFRD2, STAT5A, ADIPOR2, PA2G4, NOTCH2, TXN2, JUNB, MKNK2, ODC1, MPDU1, CCNA2, VPS39, BIRC2, IL1RN, COIL, EIF4E, TNRC6A, FOXO1, NXT2, ZNF236, C20orf204, CLASP2, NCOR2, RAB21, PEX13, HSD17B12, CYP1A1, HPN, CDK10, CBX5, SLC35A1, POM121C, TSPYL2, SOCS5, WNT5A, SCAMP3, CASP3, IL24, ZNF622, HMGA1, SMAD5, PHKB, BNIP2, CDKN2A, IRAK2, BRCA2, RCOR1, POGLUT3, RNASEL, RHEB, MYC, SOX5, MCM10, SDCBP, CUL2, THRA, CNOT8, PWWP2A, ZFPM2, FMNL2, CD44, UHRF2, AGO3, CPNE6, SLC20A1, ZEB2, CTNNB1, DLL1, TERT, CTLA4, CDK4, ISCU, RASGRP1, CSNK1D, HOXA7, DMTF1, PELI1, PIK3R4, SSR1, F2, SP7, MMP16, DNAJC19, FN1, MRM1, SRSF2, TNFRSF10A, NEFM, CXCL8, MET, RRM1, HAS2, VMA22, PDLIM5, SLC4A10, ACVR1C, HNRNPD, CCKBR, JARID2, ITGB8, MUC1, NIT1, STMN1, HMGA2, RBL2, KLC1, SMO, PLAUR, RGS2, LOXL2, SPRED1, SLC7A5, PISD, EID1, ERCC3, E2F6, YES1, THBS1, CRIM1, WDR82, CRKL, GALT, VCAM1, SLC15A1, DICER1, ZNF208, IPO4, MAP3K10, POLD2, PTX3, ATP2A2, RARS1, UAP1, DPY19L1, PRKG1, PRMT5, G3BP1, SERINC3, MAP1A, KRT80, SLC38A5, ESR2, MSH6, HOXD10, AGO4, EDEM1, NCOA3, RECK, HRAS, DPH1, WNK1, RAD52, CAMTA1, MED16, GEMIN7, PTPN12, ARFIP2, CCN1, EIF2S1, SLC38A2, RUNX2, MATR3, GRPEL2, NUP93, ZAP70, SYNE2, PNP, ZBTB10, FMOD, FGF2, CARD19, SLC25A22, PICALM, SLC35A4, NCAPG2, ABCG2, CEP72, CCL4, HOXB7, RAB9B, CASR, SRPRB, MTNAP1, PNN, CBX1, POLE4, EFNA3, AKAP12, PLAU, DAXX, GLUL, CD46, HOXA5, ABCE1, MTRR, NUDT19, ACTR1A, TCF4, CYP1B1, BDNF, HARS2, TCF12, POLR2C, AP1S2, ZNF763, RAB22A, SERPINE2, CNN3, TACSTD2, ATAD3B, TNFSF11, HMGN1, TAC1, MAP3K2, BBC3, HPF1, GDAP1, SERP1, IBSP, TYMS, ERBB3, CPEB3, CDC25C, PGC, BIRC3, ID1, RTL1, POLD1, UBE2F, NPAT, NOTCH1, TP53, CDC7, HOXA1, ANAPC1, SOCS4, POU4F2, CDH1, MEF2C, PPL, TGFB3, CCNF, IGF2, ELMOD2, NCAPG, KIT, NAA40, PIK3R2, BMF, CUL3, XBP1, MSN, KLF13, IKBKB, EP300, GALNT7, ARIH2, PTRH1, TMC7, CXCL3, PPARG, CDKN1B, EGFR, SOX2, HIF1A, CES1, SGPL1, HLA-G, BAMBI, NT5E, UGT2B28, RAVER2, PIGR, CYP51A1, ATAT1, PODXL, CNOT4, AKAP8, CHIC2, DEMA1, COL1A2, XPA, PLEC, TMEM109, TIMM8A, ITCH, ATP11C, ARID3A, IFIT5, ANKRD46, DZIP1, API5, SEC24A, NR1I2, FGA, EYA4, HOXA11, MRPS24, SMC1A, PEA15, BARD1, IRS2
